Paper: PMC8340489
Gene lists read by software from the paper's tables and supplementary files (Rummagene). Names were converted to human gene symbols, whatever the organism studied; row order is not kept.

Column: 12916_2021_2047_MOESM1_ESM.docx-0-Gene
Caption: To establish a prognostic model, we analyzed the DEGs in Cluster **1**  Additional file 1. Table S1; Figures S1-S2. Table S1 - Data information of 121 genes involved in the AML prediction model. FigS1 - The application effect of the AML prognostic model in the good-risk patient group and the poor-risk patient group. FigS2 - The comparison of the AUC value of the time ROC curve between the 121-gene signatures model, previous published models and the ELN system
Genes (60): ABCC1, ACP6, ACSL4, ADA2, ADGRG1, AGA, AGFG1, ANKRD28, APBB1IP, APOBR, ARPC5L, BAX, BCAP29, BCAT1, BEX3, BPGM, CBX4, CCNA1, CCT4, CD34, CD58, CES1, CFAP70, CIAO1, CISD1, CKLF, CKM, CLIC2, CPVL, CRIPT, CTSB, CXCL2, CYFIP2, DEFB1, DNMT3B, DOCK1, DRC8, DSG2, EHD2, EIF3H, EZR, F2RL1, FAM124B, FCGRT, FECH, FGD2, FHL1, FSTL1, FZD6, GABRB2, GNAI1, GTF2F2, GYPC, H1-0, HAL, HDAC4, HDGFL3, HOMER3, HOPX, TASL

Column: 12916_2021_2047_MOESM1_ESM.docx-0-Gene_1
Genes (60): HSPD1, HTR1F, IDI1, IL17RA, IQGAP1, ITGA6, KCTD3, LAPTM4B, LGALS2, LILRA2, LPAR4, MAGED1, MN1, MS4A6A, MYL4, NBPF1, NIN, NRIP1, OPTN, P2RX7, PDE12, PF4, PGGT1B, PHLDA1, PIK3C2B, PLK4, PNMA1, PNRC2, PRKCH, RAB3GAP2, RAP1A, RBPMS, RCL1, REC8, RPS23, RUNX3, SALL2, SCRN1, SELENOP, SLC2A6, SLC38A1, SLC75A1, SLC9D1, SMIM10L1, SNU13, SOCS2, ST8SIA4, SV2A, TCEAL9, TCF4, TGOLN2, TMEM176B, TNFRSF21, TPK1, TRAPPC11, TTC28, TUBGCP5, VAMP8, ZEB2, ZNHIT1
